Paper: PMC12731005
Gene lists read by software from the paper's tables and supplementary files (Rummagene). Names were converted to human gene symbols, whatever the organism studied; row order is not kept.

Column: cells-14-01955.nxml-Table_2-Gene
Genes (19): ADAMTS3, CCBE1, CELSR1, DCHS1, EPHB4, ERG, FAT4, FLT4, FOXC2, GATA2, GJA1, GJC2, HGF, KIF11, PIEZO1, PTPN14, SOX18, TIE1, VEGFC
